Paper: PMC11102500
Source: Rummagene, which extracts columns of genes from supplementary tables. Genes are given as human symbols even where the study used another organism, and not in the table's order.

Column: 43856_2024_522_MOESM6_ESM.xlsx-Supplementary_Data_4a-Name
Genes (32): ASPN CPXM1 MYL3 PRPH OLFML3 NDUFA9 COL12A1 CALB2 CRABP1 EEF1A2 THBS4 SUCLA2 CKM CLEC11A KRT8 TUBB2B KRT19 MDK IGF2BP2 FMOD MB FBLN5 MYL1 FDXR KRT18 MACROH2A2 MYH7 MYL11 THBS3 ACADVL MYL2 COMP

Column: 43856_2024_522_MOESM6_ESM.xlsx-Supplementary_Data_4b-Name
Genes (35): MCM2 FEN1 SLMAP NASP MZB1 FABP3 CDKN2A WARS1 CD163 MYH11 NIBAN1 MYL9 IL4I1 AIF1 MCM7 RBPMS CTSC PSMB9 MCM6 RNPS1 ITGA5 ADGRE5 CDK1 MCM3 GBP1 B2M MYL6 MCM4 HMGB2 CBR3 KPNA2 FOLR2 LCP1 MYLK SMTN
